Paper: PMC4701013
Source: Rummagene, which extracts columns of genes from supplementary tables. Genes are given as human symbols even where the study used another organism, and not in the table's order.

Column: medscimonitbasicres-21-253.nxml--Gene_symbol
Caption: which gene sets were deregulated in both comparisons with the threshold of |log FC| >**2**  Down regulated genes in commonly changed DEGs of both comparisons (log2(FC) <−2 and adjusted p<0.01)Log2 (FC)AGFG2CD207HLA-DQB2TP53AIP1WNT4
Genes (5): WNT4, AGFG2, HLA-DQB2, TP53AIP1, CD207
